Paper: PMC11815684
Source: Rummagene, which extracts columns of genes from supplementary tables. Genes are given as human symbols even where the study used another organism, and not in the table's order.

Column: mmc1.docx-3-Gene_Symbol
Genes (18): BATF2, CITED2, HCAR2, HCAR3, IDO1, IFI16, IFNL1, IL24, IL6, IRF1, JAK2, JUN, RELB, RXRG, SOCS3, STAT1, STAT2, ZNF611
